Paper: PMC4539100
Gene lists read by software from the paper's tables and supplementary files (Rummagene). Names were converted to human gene symbols, whatever the organism studied; row order is not kept.

Column: bmi-10-2015-063.nxml--Unnamed_0
Caption: AoDILD and stable states using this GST capture ELISA for the eight selected antigens (**Table 5**)  Auto-Abs detected by GST capture ELISA in the individual sera of the collagen disease patients in the stable and AoDILD stateATPBD1CAYTL1C12orf32 [RHNO1]CD44CD55IL13RA2MUC20SYT1
Genes (7): CD44, CD55, GPN3, IL13RA2, LPCAT2, MUC20, SYT1
